Paper: PMC8141824
Source: Rummagene, which extracts columns of genes from supplementary tables. Genes are given as human symbols even where the study used another organism, and not in the table's order.

Column: 11178_2021_Article_3398.nxml--Matching_genes
Caption: largest number of genes (10). The effect on the CHEK1 gene responsible for the p5**3**  Analysis of proteins modulated by anthraquinone derivativesSP1, IL23A, NFE2L2NXT2, SP1SP1, IL23ACHEK1SP1IL23ACBR1NFE2L2GSSTOP2A
Genes (7): CBR1, CHEK1, GSS, IL23A, NFE2L2, SP1, TOP2A
